Paper: PMC4590549
Gene lists read by software from the paper's tables and supplementary files (Rummagene). Names were converted to human gene symbols, whatever the organism studied; row order is not kept.

Column: ijwh-7-799.nxml--Gene
Caption: mouse models, several POF candidate genes have been recognized. These genes are summarized in **Table 1**  POF candidate genes and their functions in relation to POF pathogenesisFMR1NR5A1NOBOXFIGLAFOXL2SOHLH 1/2BMP-15GDF-9INHAFSHRLHRESR1
Genes (8): ESR1, FIGLA, FMR1, FOXL2, FSHR, INHA, NOBOX, NR5A1
